Paper: PMC12159016
Source: Rummagene, which extracts columns of genes from supplementary tables. Genes are given as human symbols even where the study used another organism, and not in the table's order.

Column: DataSheet1.docx-6-Mutation_of
Genes (5): KMT2B, TSHZ3, DVL1, CASK, CENPF

Column: DataSheet1.docx-8-Mutation_of
Genes (5): SCN8A, STEAP4, OR8H2, FBN1, CASZ1
